Paper: PMC12024062
Gene lists read by software from the paper's tables and supplementary files (Rummagene). Names were converted to human gene symbols, whatever the organism studied; row order is not kept.

Column: antioxidants-14-00435.nxml-Table_1-Gene_Symbol
Genes (102): ACTB, AIFM1, APEX1, ATF1, ATF4, B2M, BACH1, BACH2, BAK1, BAX, BCL2, BID, BTBD1, BTBD10, BTBD2, BTBD6, BTBD7, BTBD9, CAPN1, CAPN3, CASP1, CASP10, CASP3, CASP8, CAT, CCL2, CFLAR, CUL3, FOS, FOSL1, FOSL2, FOXO3, FTL, GAPDH, GCLC, GCLM, GLRX, GPX1, GPX3, GPX4, GPX7, GSR, GSTK1, GSTM1, GSTM2, GSTM3, GSTM4, GSTM5, GSTO1, GSTP1, GSTT2, HMOX1, HMOX2, IL10, IL18, IL1RN, IL6, JUN, JUNB, JUND, KEAP1, KLF2, MAF, MAFA, MAFB, MAFF, MAFG, MGST3, MT2A, NFKB1, NFKB2, NLRP3, NOS2, NOS3, NQO1, NQO2, PLA2G12A, PLA2G15, PLA2G2A, PLA2G4C, PLA2G4F, PLAAT3, PPP1CA, PRDX1, PRDX2, PRDX3, PRDX4, PRDX5, PRDX6, SIRT1, SOD1, SOD2, SOD3, SQSTM1, SRXN1, TBP, TP53, TXN2, TXNRD1, TXNRD2, UCP2, VEGFA

Column: antioxidants-14-00435.nxml-Table_2-Gene_Symbol
Genes (23): AIFM1, ATF1, BACH1, BTBD1, BTBD7, CAPN3, CASP10, CASP8, CAT, CCL2, CUL3, GCLM, GPX7, GSR, GSTM3, IL18, JUN, PLA2G12A, PLAAT3, PRDX3, PRDX6, SIRT1, SOD2

Column: antioxidants-14-00435.nxml-Table_3-Gene_Symbol
Genes (49): AIFM1, APEX1, ATF1, BACH1, BAK1, BAX, BCL2, BTBD2, BTBD9, CAPN3, CASP1, CASP3, CASP8, CAT, CUL3, FOSL2, FOXO3, FTL, GCLM, GLRX, GPX1, GSTM4, GSTP1, HMOX2, IL18, JUND, KLF2, LOXHD1, MAF, MAFB, MAFG, MAPT, MGST3, NFKB1, NFKB2, NOS3, PLA2G12A, PLA2G15, PLA2G4C, PRDX3, PRDX5, PRDX6, SIRT1, SOD2, SOD3, SQSTM1, TXN2, TXNRD1, TXNRD2
